Paper: PMC9114673
Gene lists read by software from the paper's tables and supplementary files (Rummagene). Names were converted to human gene symbols, whatever the organism studied; row order is not kept.

Column: Table2.XLSX-Sheet1-Gene_name
Caption: Click here for additional data file
Genes (50): ABCB1, ABCD3, ABLIM1, ACTB, ADAMTS6, AIF1L, ANXA2, ATP10A, ATP7B, BMP6, CAVIN2, CP, DCLK1, DEPTOR, EDN1, EML1, EXT1, FAM107A, FLNA, GALNT17, GFAP, GPCPD1, GPR85, HERC2, HLF, HOMER2, ITGA6, LIFR, LRMDA, MCC, MYRIP, NAALADL2, NALF1, NET1, PALMD, PLP1, PRSS23, PTPRM, S100A10, SLC2A1, SLC5A6, SMAD6, STXBP6, SUMF1, TAGLN, TFRC, THSD4, TIMP1, USP54, VWF

Column: Table1.XLSX-Sheet1-Gene_name
Caption: Click here for additional data file
Genes (52): ADAMTS9, AKR1C1, ANGPT2, ANKRD37, APOD, ATP1B3, BCL6, C11orf96, CACYBP, CHORDC1, DNAJA1, DNAJB1, ELL2, FAM13A, FKBP4, GBP1, GBP2, GBP4, GLS, HIF1A, HIGD1B, HSP90AA1, HSP90AB1, HSPA1A, HSPA1B, HSPA8, HSPB1, HSPH1, IFI16, IRF1, ISYNA1, IVNS1ABP, MT2A, P4HA1, PDE1C, PLA1A, PLCG2, PRELP, PTGES3, RAPGEF5, RASGRP3, RHOJ, RIPOR3, RNF152, SAT1, SEMA5A, SLC38A2, SLC6A12, STAU2, TRIM5, TSC22D1, VAMP5
